Gene lists read by software from the paper's tables and supplementary files (Rummagene). Names were converted to human gene symbols, whatever the organism studied; row order is not kept.

Genes (50): GSTZ1, IDH2, MGST1, RRM2B, GSTM1, PGD, GSTP1, MGST3, GSTO2, GSR, GGCT, G6PD, RRM2, GGT5, GSTA4, SRM, GPX7, GSTT2, GPX4, TXNDC12, GPX1, ANPEP, GSS, GCLM, GSTK1, RRM1, GSTA1, GPX6, GSTT1, GPX3, GCLC, GGT6, GSTM4, MGST2, ODC1, GGT1, GSTA5, GSTO1, GSTM5, OPLAH, SMS, GSTM3, GPX2, IDH1, GPX5, GGT7, GSTA2, LAP3, GSTA3, GSTM2
Column: DataSheet_2.xlsx-ST6_-_GSEA_GSH_gene_set-Supplementary_Table_6_Genes_that_compose_KEGG_s_Glutathione_Metabolism_hsa00480_gene_set
Caption: Click here for additional data file

Paper: PMC9751399
